Paper: PMC11341843
Gene lists read by software from the paper's tables and supplementary files (Rummagene). Names were converted to human gene symbols, whatever the organism studied; row order is not kept.

Column: 41598_2024_70430_MOESM3_ESM.xlsx-Supplementary_Table_5-Supplementary_Table_5_A_total_of_194_MRGs_were_identified_by_intersecting_the_hub_modules_and_DEGs_in_the_TCGA_dataset
Genes (194): ABCA3, ABI3BP, ADAM19, ADAM8, ADAMDEC1, ALDH2, ALDH3B1, ALDH9A1, APOC1, APOE, AQP9, ARG2, ARRB1, ARTN, ATP2A3, B3GNT4, BFSP1, BLNK, BNC1, C2, C2CD4B, C5AR1, CARD11, CAV2, CBX7, CCL18, CCL19, CCL2, CCL21, CCL5, CCNA1, CCNG2, CD1C, CD1E, CD300LF, CD69, CD70, CD79B, CD80, CDK6, CDR2L, CH25H, CHI3L2, CLDN23, COL4A5, COL4A6, CTLA4, CXCL13, CXCL9, CXXC5, CYP27A1, DDAH2, DLX1, DNASE1L3, DNMT3B, EFNB1, EGFR, EIF4E3, ENPP4, EPB41L3, ETS1, FAAH2, FAM107A, FAM89A, FCER1A, FCGBP, FCGR2A, FCHO1, FGL2, FMNL3, FMO2, FRZB, FSCN1, FST, GABRP, GADD45G, GAST, GDPD2, GFI1, GIMAP7, GNLY, GYPC, HAS3, HK3, HNMT, ICAM1, ICOS, IER5L, IFNG, IGF2BP2, IL1A, IL2RA, IL33, IL34, IL4I1, IL7R, IMPDH1, IRX4, ITGAX, ITM2A, KAT2B, KIR2DL4, KIT, KLF2, KLHL6, KLRB1, KRT17, KRT9, LAIR2, LBH, LIFR, LILRA6, LILRB4, LMF1, LMO2, LPIN1, LRRK2, LYZ, MAN1C1, MAP3K14, MARCKSL1, MEOX1, MET, MGAT4A, MICB, MMP12, MSRA, MTHFD1L, MTMR10, MYH10, MYO7A, N4BP2L1, NAAA, NCF2, NDRG1, NMB, NTN4, OLR1, OSM, P2RY13, PAQR8, PARM1, PFN2, PHLDB2, PIK3R1, PKDCC, PKIB, PLA1A, PLA2G7, PLAC1, PPP1R14C, PPP1R3F, PTGS2, PTHLH, PTPRZ1, RAC2, RASSF5, RBP1, REEP6, RNF217, RTKN, SATB1, SDS, SEL1L3, SH2D2A, SIDT1, SLC11A1, SLC2A1, SLC2A6, SLC37A1, SLC39A4, SLC3A2, SLC4A3, SLC7A5, SLC7A8, SMOX, SOCS1, SPAG4, SQLE, TCHH, TESC, TLR5, TM4SF19, TMC7, TMT1A, TNFRSF4, TNFRSF8, TNFRSF9, TNFSF4, TNIP3, TNS4, TPBG, WNT7B, ZNF114

Column: 41598_2024_70430_MOESM3_ESM.xlsx-Supplementary_Table_7-Supplementary_Table_7_The_differentially_expressed_genes_between_cluster_1_and_2
Genes (111): ABCA3, ABI3BP, ADAM19, ADAMDEC1, APOC1, APOE, ARTN, ATP2A3, BNC1, C2, C5AR1, CARD11, CBX7, CCL18, CCL19, CCL2, CCL21, CCL5, CCNA1, CD1E, CD300LF, CD69, CD70, CD79B, CH25H, CHI3L2, COL4A6, CTLA4, CXCL13, CXCL9, CYP27A1, DNASE1L3, ENPP4, ETS1, FAM89A, FCER1A, FCGBP, FCGR2A, FGL2, FMNL3, FMO2, FRZB, FST, GABRP, GADD45G, GAST, GDPD2, GIMAP7, GNLY, GYPC, HAS3, HK3, HNMT, ICAM1, ICOS, IFNG, IGF2BP2, IL1A, IL2RA, IL34, IL4I1, IL7R, IRX4, ITGAX, ITM2A, KAT2B, KIT, KLF2, KLHL6, KLRB1, KRT17, KRT9, LBH, LIFR, LILRA6, LILRB4, LMO2, LYZ, MAP3K14, MEOX1, MGAT4A, MMP12, N4BP2L1, NAAA, NMB, NTN4, P2RY13, PAQR8, PARM1, PIK3R1, PKDCC, PLA1A, PLA2G7, PPP1R14C, PTGS2, PTHLH, RAC2, SDS, SEL1L3, SLC2A1, SLC39A4, SLC3A2, SLC7A5, SLC7A8, SMOX, TESC, TMT1A, TNFRSF4, TNFRSF9, TNFSF4, TNS4

Column: 41598_2024_70430_MOESM3_ESM.xlsx-Supplementary_Table_12-Supplementary_Table_12_The_differentially_expressed_genes_between_high-risk_and_low-risk_groups
Genes (284): A2ML1, ABCA3, ACTN1, ADA, ADAMTS15, ADH1C, ADH7, AGR2, ALDH3A1, ALOX12B, AMIGO2, ANKRD35, ANKRD65, ANO1, ANXA9, APOC1, APOE, AQP5, AREG, ARSI, ATP13A4, BASP1, BICDL2, BSPRY, C1QA, C1QB, C1QC, C1QTNF6, C8G, CA12, CA2, CADM4, CALML5, CAMK2N1, CAV1, CCL18, CCL19, CCNA1, CCND1, CD14, CD163, CD177, CD79A, CDA, CDKN2C, CEACAM5, CEACAM7, CERCAM, CHST11, CKB, CLCA2, CLCA4, CLDN3, CLDN4, CLU, CNFN, COL10A1, COL11A1, COL1A1, COL1A2, COL3A1, COL5A1, COL9A2, CRNN, CST1, CSTA, CTSC, CTSL, CTSV, CXCL11, CXCL17, CYP27B1, CYP4B1, CYP4F12, CYP4X1, DAPL1, DCBLD1, DKK1, DKK3, DMRTA2, DOC2B, DUSP6, EFNB2, EHF, ELF3, EPHX2, EPHX3, EYA2, F2RL1, F3, FAM171A1, FAM3B, FAM3D, FAP, FCGR3A, FDCSP, FGFBP1, FN1, FOSL1, FOXA1, FOXJ1, FOXN1, FOXRED2, FSCN1, FST, FSTL3, FUT3, FUT6, FXYD5, GABRP, GDPD3, GGT6, GJB2, GJB6, GRHL3, GSTA1, HLF, HMGA2, HOPX, HOXC13, HS3ST6, HTR7, HTRA3, IFIT3, IGF2BP2, IGFBP2, IL34, IL36A, INHBA, ITGA3, ITGA5, ITGA6, JCHAIN, KLK12, KLK5, KLK7, KRT13, KRT14, KRT15, KRT17, KRT19, KRT2, KRT24, KRT4, KRT6A, KRT6B, KRT78, LAMA3, LAMC2, LCE3A, LGALS1, LMO4, LPAR3, LTF, LYPD2, MAB21L4, MAGEA4, MAL, MAP1LC3A, MAP7D2, MGAT3, MMP1, MMP10, MMP11, MMP12, MMP13, MMP3, MMP7, MMP9, MOXD1, MSLN, MSMB, MT1E, MT2A, MUC15, MUC21, MYH14, MYO1B, MZB1, NCCRP1, NEFH, NIPAL4, NMU, NNMT, NT5E, OLR1, PARM1, PAX1, PAX9, PBX1, PCP4L1, PDPN, PHYHD1, PITX1, PLA2G3, PLA2G4A, PLAC8, PLAU, PLEK2, PMEPA1, PODXL2, POF1B, POSTN, POU2AF1, PPP1R14C, PRDX2, PROCR, PRSS27, PSCA, PTGS2, PTHLH, PYGL, RAC2, RHCG, S100A2, SAA1, SACK1A, SACK1E, SCNN1A, SCNN1B, SEC14L2, SERINC2, SERPINA1, SERPINE1, SERPING1, SFRP2, SH3BGRL2, SLC25A23, SLC44A4, SLC7A2, SLC7A5, SLURP1, SMIM3, SOX2, SOX21, SPIB, SPINK5, SPINK7, SPNS2, SPOCK1, SPP1, SPRR1A, SPRR2F, SPRR3, SRPX, ST6GALNAC1, STAG3, STX19, SULF2, SUSD4, SVIP, SYCP2, SYNGR3, TCEA3, TCIM, TENM2, TENT5C, TGFBI, THBD, THBS1, THSD1, TIMP3, TINAGL1, TJP3, TMPRSS11A, TMPRSS11B, TMPRSS11D, TMPRSS11E, TMPRSS2, TMSB15A, TNC, TNFRSF12A, TNNT1, TPM2, TREM2, TTC9, TUBB6, VEGFC, VSIG4, WARS1, WNK2, WNT7A, ZBTB7C, ZNF541

Column: 41598_2024_70430_MOESM3_ESM.xlsx-Supplementary_Table_16-Supplementary_Table_16_The_nine_gene_constructed_the_MRS_model
Genes (9): APOC1, CTLA4, CYP27A1, IGF2BP2, KRT9, NTN4, PPP1R14C, RAC2, SLC7A5
